Paper: PMC8572854
Source: Rummagene, which extracts columns of genes from supplementary tables. Genes are given as human symbols even where the study used another organism, and not in the table's order.

Column: fcvm-08-722340.nxml--Unnamed_0
Caption: patients, and with beta-myosin heavy chain and myosin-binding protein C genes most commonly involved (**Table 1**)  A list of the genes in which the pathogenic mutations are associated with hypertrophic cardiomyopathy (HCM)Sarcomeric proteinsMYH7MYBPC3TNNT2TNNI3TPM1MYL2MYL3ACTC1TNNC1Z-disk proteinsLBD3ACTN2ANKRD1CSRP3MYOZ2TCAPVCLNEXTFLNCSarcomere-associated proteinsDES
Genes (17): TPM1, TCAP, TNNT2, MYL3, ANKRD1, CSRP3, VCL, DES, FLNC, MYL2, TNNI3, MYOZ2, MYH7, MYBPC3, ACTC1, TNNC1, ACTN2
